Paper: PMC12192435
Gene lists read by software from the paper's tables and supplementary files (Rummagene). Names were converted to human gene symbols, whatever the organism studied; row order is not kept.

Column: genes-16-00627.nxml-Table_2-Gene
Genes (7): ACBD6, AGBL4, CFAP410, GCFC2, GRAP2, GTSF1, MYRF
